Gene lists read by software from the paper's tables and supplementary files (Rummagene). Names were converted to human gene symbols, whatever the organism studied; row order is not kept.

Genes (18): TNFSF14 OSM CASP8 CCL23 IL6 CCL7 CXCL11 VEGFA CCL8 TGFB1 CD274 HGF IL18R1 IL10 S100A12 CXCL10 CCL2 IL7
Column: 41598_2020_77525_MOESM3_ESM.xlsx-cor-feature1
Caption: collected during the disease course or immediately prior to discharge (Fig. 4B–M, Supplementary Table **2**)  Supplementary Information 3

Genes (18): CCL2 IL18R1 CASP8 IL10 OSM CCL23 CXCL10 CD274 CCL7 IL7 S100A12 CSF1 TNFSF14 VEGFA HGF CXCL11 CCL8 TGFB1
Column: 41598_2020_77525_MOESM3_ESM.xlsx-cor-feature2
Caption: collected during the disease course or immediately prior to discharge (Fig. 4B–M, Supplementary Table **2**)  Supplementary Information 3

Genes (91): IL18R1 TNFRSF10C CST5 CCL19 CXCL11 NGF IL5 IL10RB CXCL10 EIF4EBP1 OSM SLAMF1 IL10RA IL12B IL6 IL17A SIRT2 HGF IL2 SULT1A1 CCL23 TNFSF12 CSF1 TNFSF11 TGFA KITLG MMP1 NTF3 IL2RB CX3CL1 IL7 CXCL5 IL22RA1 IL15RA TSLP CCL4 FGF19 MMP10 CD8A CCL28 CD5 IL17C S100A12 NRTN CASP8 GDNF CCL8 STAMBP IL13 TNFSF14 LIFR DNER IL4 CCL20 CCL7 CXCL6 TNF CXCL1 FLT3LG CCL13 CDCP1 CXCL9 CCL11 ADA IL24 CD40 VEGFA IL20RA AXIN1 IL1A IL20 IL18 IL33 CCL3 LIF ARTN CD244 PLAU TNFRSF11B IL10 CXCL8 LTA CD274 FGF21 FGF5 TNFRSF9 CCL25 CD6 CCL2 TGFB1 FGF23
Column: 41598_2020_77525_MOESM2_ESM.xlsx-HC_vs_P-Statistical_analyses_of_Olink_Inflammation_panel_NPX_values_between_patients_and_controls; 41598_2020_77525_MOESM2_ESM.xlsx-ICU_vs_nonICU-Statistical_analyses_of_Olink_Inflammation_panel_NPX_values_between_ICU_and_non-ICU_patients
Caption: Possibly in relation to the overt subset-selective T-cell apoptosis reported for COVID-**1**  Supplementary Information 2

Paper: PMC7689507
